Paper: PMC13788862
Source: Rummagene, which extracts columns of genes from supplementary tables. Genes are given as human symbols even where the study used another organism, and not in the table's order.

Column: v1.xml-Table_1-Osteoporosis
Genes (10): ASPNAT SPPL2A ZNF641 SHMT1 CST2 PCSK5 MTFMT RPS18 COQ7 XPNPEP3

Column: v1.xml-Table_1-Common_DEGs
Genes (9): PIM3 ASTE1 KLF3 ZNF691 TMCC3 RPAP2 SUMF2 CXCR4 GLUL

Column: v1.xml-Table_1-Unnamed_4
Genes (10): ZBED8L ZNF146 ZNF140 CCDC13 KBTBD7 CKS2 RAB26 TYMS WDR5B MRPS18C

Column: v1.xml-Table_7-Gene
Genes (7): TUBG1 TYMS CKS2 MRPL46 CCNB1 HMMR BUB1B
